Paper: PMC7171423
Source: Rummagene, which extracts columns of genes from supplementary tables. Genes are given as human symbols even where the study used another organism, and not in the table's order.

Column: JCMM-24-4171-s011.xlsx-Hoja1-Unnamed_0
Caption: with an FDR < 0.05, of which 909 exhibited an FC < −2 (Table **S7**)  Click here for additional data file
Genes (1091): AADACL2 AARS1 ABCB11 ABCB9 ABCG5 ABHD4 ACAN ACAT2 ACBD3 ACOT9 ACP6 ACTG2 ACTR10 ADAM23 ADAM32 ADAM9 ADAMTS1 ADAMTS12 ADARB1 ADCY8 ADD3 ADGRD1 ADIPOR1 ADM2 ADSS1 AFAP1L2 AGA AGMO AGO2 AGR2 AGT AHCTF1 AHCYL1 AHNAK AHNAK2 AIDA AK7 AKAP3 AKR1B15 AKT1 ALDH1L2 ALDH6A1 ALG14 ALPK2 AMZ1 ANGPTL4 ANKRD11 ANKRD29 ANKRD30A ANO4 ANP32E ANXA11 ANXA13 ANXA7 AP1S2 AP4B1 APLP2 APOLD1 ARAF ARAP2 ARF1 ARFGAP1 ARFGAP3 ARHGAP12 ARHGAP17 ARHGAP8 ARHGEF10L ARHGEF2 ARHGEF26 ARL1 ARL4C ARL6IP1 ARMCX3 ARMCX6 ARNT ARRDC2 ARX ASAP2 ASAP3 ASB2 ASNS ASZ1 ATF3 ATF5 ATG2B ATP23 ATP2A2 ATP6AP2 ATP6V1C2 ATP9A ATXN2L ATXN3L AVIL B2M B4GALT2 B4GALT6 BAG6 BAIAP3 BANK1 BATF2 BATF3 BCAT1 BEGAIN BEND4 BEX1 BEX3 BHLHE22 BHLHE40 BIRC7 BIVM BMERB1 BMP2 BMP2K BMP8B BNIP5 BOK BORCS5 BRF1 BRINP3 BTBD6 BUD23 C12orf57 C12orf75 C14orf132 C17orf107 C1orf198 C1orf21 C1orf56 C20orf144 C2orf78 C3orf80 C4A C4B C4orf46 CA5B CA8 CACNA1A CACNA1B CALCOCO1 CALHM4 CALM1 CAMK2N1 CAMK4 CAND2 CAPN5 CARNS1 CARS1 CAVIN3 CBLB CBLN2 CCDC167 CCDC198 CCDC40 CCL1 CCL7 CCN4 CCNA1 CCNK CCR7 CD109 CD22 CD40 CD55 CD58 CD59 CD63 CD79A CD8B CD99 CDC42BPA CDC42BPB CDC42SE1 CDH1 CDH22 CDHR1 CDK2AP1 CDK2AP2 CDKN1A CDKN1B CDYL CEBPB CEBPG CEL CELSR1 CELSR2 CEP170B CFAP45 CFAP54 CFH CFI CGRRF1 CHAF1B CHMP1B CHRAC1 CHRD CHRNE CHST7 CHST8 CKB CLCF1 CLCN6 CLCNKA CLCNKB CLDN3 CLIC1 CLPS CLSTN2 CMA1 CNDP1 CNIH4 CNN3 CNPPD1 CNST CNTNAP4 COBL COG7 COL12A1 COL13A1 COL14A1 COL19A1 COL1A2 COL22A1 COL24A1 COL6A2 COLGALT2 COMP COPA COPB1 CORO7 COX7B2 COXFA4L2 COXFA4L3 CPE CPXM1 CRABP1 CREB3L3 CREG2 CRELD2 CRIM1 CRIP2 CRTC2 CSMD3 CSN2 CST2 CT47B1 CTDP1 CTDSP2 CTNNAL1 CTSH CTSV CTXN1 CUTA CUX2 CXCR5 CYB561 CYREN CYS1 DAAM1 DAD1 DAPL1 DAZL DCAF4L2 DCAF8L1 DCHS2 DCLK2 DDIT3 DDIT4L DDOST DDRGK1 DDX24 DEFA6 DENND10 DENND2A DEPP1 DEPTOR DHDH DHX16 DIO1 DKK3 DLEC1 DLX3 DLX6 DNAI7 DNAJB11 DNAJC22 DNAJC28 DNAJC5G DOCK11 DORIP1 DPEP3 DPM3 DPPA4 DPYSL3 DRC2 DSP DUSP22 DUSP8 DUXA DYNC1LI2 DYNLT3 E2F2 ECD EDEM2 EDIL3 EEIG1 EFCC1 EFNA1 EFNB2 EGFL6 EHBP1L1 EHD1 EHD3 EIF1 EIF4E1B EIF4EBP2 EIF5 ELAVL2 ELF3 ELFN2 ELOVL6 EMILIN3 EMP1 EMP3 ENTPD2 ENTPD3 EPHA4 EPRS1 ERBB3 EREG ERLN ERO1B ERP29 ESYT1 ETV4 ETV7 EVX1 EXOC8 EXT1 EZR FADS1 FAM107B FAM120C FAM124A FAM135B FAM167A FAM227A FAM229A FAM81A FAT1 FBRSL1 FBXL7 FCRL2 FCRL3 FDPS FGF12 FGF21 FGF3 FGF5 FGF9 FGFR2 FKBP11 FKBP2 FKBP8 FLG FLII FLNA FLOT1 FLRT3 FMR1NB FNBP1L FOLH1 FOXI2 FOXJ3 FOXO6 FOXP4 FOXQ1 FOXR2 FSTL4 FTHL17 FUS FUT9 FZD1 G0S2 GABARAPL1 GADD45B GAK GALE GALNT3 GAREM1 GAS1 GATAD2B GBP2 GBP5 GCH1 GDF15 GFOD1 GFPT1 GFUS GFY GGH GIPC2 GIPC3 GLA GLB1L3 GLG1 GLIS2 GLP1R GNAI3 GNB1 GNG5 GNPTG GOLGA3 GOLGA5 GOLM1 GON7 GORAB GPAT4 GPC1 GPC4 GPHRA GPR132 GPR137C GPR15 GPR183 GPR20 GPR50 GPR63 GPR78 GPRC5A GPT2 GREM2 GRIA1 GRIK5 GRK4 GRM3 GRM5 GSTA4 GTPBP2 GZMH H3-3A H3Y2 HABP4 HAP1 HAPLN1 HAX1 HDGF HEBP2 HECTD3 HECW1 HEG1 HELT HEPACAM2 HES5 HES6 HGSNAT HID1 HIPK1 HKDC1 HLA-A HLA-B HLA-DQA2 HLA-DQB2 HMCN1 HOXD13 HRK HS3ST3A1 HS3ST3B1 HSD11B1 HSD17B7 HSD17B8 HSPA13 HSPA1L HSPB1 HSPB6 HSPB7 HTRA3 IER2 IFI6 IGF2BP1 IGFBP7 IGFBPL1 IL10 IL17REL IL21R IL23A IL25 IL7 ILDR2 INAVA INF2 ING2 INHBE INPP5A INTS10 INTS3 IQCN IRAG2 IRF2BP2 IRS4 ITGB8 ITPK1 ITPKC JTB KANK2 KATNIP KCNB2 KCND3 KCNK1 KCNK17 KCNK7 KCNN3 KCNQ3 KCNT2 KCTD8 KHDRBS1 KHNYN KIAA0586 KIF13A KIF21A KIF21B KIR2DL3 KIRREL1 KLF2 KLF6 KLHDC2 KLHDC9 KLK15 KMT5A KREMEN2 KRT15 KRT17 KRT20 KRT5 KRT81 KRTAP5-1 LAIR2 LAMB3 LAMP2 LANCL3 LBH LCAT LCN12 LDLR LGALS1 LGALS3 LGALS8 LHPP LIFR LIN52 LIPG LMAN2 LMNA LMO3 LMO4 LPGAT1 LPIN2 LRCH2 LRIT2 LRP1B LRRC26 LRRC31 LRRC38 LRRC39 LRRTM1 LRRTM4 LTBR LUZP4 LY6H MAEL MAFB MAML3 MANF MAP1B MAP3K15 MAPK13 MAPT MARF1 MARK3 MARS1 MATN1 MATN4 MBD2 MBLAC1 MCF2L MCM4 MCOLN3 MCUB MDC1 MED12 MEDAG MEIKIN METTL25B MFAP4 MGST3 MIA2 MIA3 MIDN MISP MKX MMP13 MOAP1 MON1B MOV10L1 MROH5 MRPS28 MSL3 MSLN MSTO1 MT1H MTHFR MTMR11 MTRF1L MTX1 MUC21 MYBL1 MYBPC2 MYCN MYH11 MYL1 MYL12A MYL12B MYO10 MYO15B MYO1E MYO3B MYOM1 MYRF NAB2 NAGK NANOS1 NAP1L3 NAPG NAXE NCAM2 NCSTN NDRG2 NECTIN1 NEFM NEGR1 NENF NES NFKBID NHERF2 NHSL1 NKAIN4 NKX3-1 NLGN2 NLRC5 NLRP5 NLRP6 NMRK2 NODAL NOL4L NPDC1 NPIPB11 NPIPB12 NPIPB6 NPTX1 NPTXR NPW NR0B1 NRIP1 NRL NRXN3 NTAN1 NTN1 NTNG1 NUCB2 NUCKS1 NUMB NUPR2 NXPH4 ODAD3 OLFML2A OMP OPALIN OR2C3 OR2T10 OR5T1 OSTC OTX1 OXCT2 P2RX1 P2RX2 P2RY1 P2RY14 PABPC5 PACS2 PAGE2 PAGE2B PAK3 PALM3 PAN2 PANX2 PAPOLA PAQR4 PAQR8 PARM1 PARN PASD1 PBX2 PBX4 PCDH10 PCDH7 PCDHA10 PCDHGA3 PCK2 PCM1 PDGFA PDGFB PDGFRA PDHA2 PDIA3 PDIA6 PDK4 PEA15 PEG10 PERP PFKP PFN4 PGLYRP2 PGM5 PHACTR4 PHF19 PHF21B PHF8 PHGDH PHLDA1 PHLDA2 PHTF1 PIEZO2 PIGK PIM3 PINK1 PIP4P1 PITPNC1 PKDCC PKIA PKP2 PLAAT2 PLAGL1 PLCD3 PLCXD3 PLD4 PLEC PLEKHH2 PLP2 PLS3 PNCK PNLDC1 PNMA1 PNMA5 PNMA8A PNP PNPLA8 POGLUT2 POU5F1 PPFIA2 PPIL4 PPM1J PPM1L PPP1R26 PPP1R3F PPP2R5A PPP4R3A PRDM15 PRDM8 PRDX4 PRL PRR15L PRR16 PRR5 PRR5-ARHGAP8 PRRT2 PRSS16 PRSS38 PSMC1 PTGDR2 PTGER3 PTPN22 PTPN3 PXT1 PYROXD2 RAB33A RABAC1 RAI2 RAP1A RARA RASEF RASL11B RASSF3 RBBP7 RBM24 RBMY1F RBP1 RCC2 RERG RGS20 RHBG RHOC RIMS3 RING1 RMC1 RNASET2 RNF125 RNF187 RNPEP RPN1 RPN2 RPS6KA3 RRAD RRAS2 RUNX1T1 RUSF1 RYR2 S100A10 S100A5 S100A6 S100A7A SALL4 SAP130 SARAF SARS1 SASS6 SCFD1 SCN4A SCUBE2 SDC2 SDC4 SDF2L1 SDR16C5 SDR42E2 SDS SEC11C SEC31A SEC61G SEC63 SELENOF SELL SEMA3C SEMA6D SERPINB9 SERPINE1 SETD3 SF3B4 SFN SFRP2 SFXN5 SGCE SGK1 SGK3 SH3RF2 SH3TC1 SHC3 SHISA8 SHMT2 SHOX2 SIGLEC6 SIVA1 SKI SLC16A10 SLC16A11 SLC22A17 SLC22A31 SLC25A29 SLC25A31 SLC25A42 SLC26A11 SLC27A3 SLC2A13 SLC35B1 SLC35F1 SLC3A2 SLC45A4 SLC5A8 SLC60A1 SLC6A1 SLC6A15 SLC6A9 SLC7A14 SLC7A5 SLC9A2 SLC9A7 SLCO2A1 SLIT3 SLITRK4 SMAD3 SMAP1 SMYD2 SNAP47 SNTB1 SNX9 SOCS3 SOD3 SOWAHA SOX2 SOX8 SOX9 SPAG9 SPHK1 SPIB SPINK2 SPN SPP1 SPPL2A SPRED2 SPRR2A SPRR2D SPRY1 SRP54 SRRM2 SSBP3 SSR1 SSR4 ST3GAL1 ST8SIA2 ST8SIA5 STEAP1 STEAP2 STK40 STMN2 STRA8 STRIP1 STS STXBP5 SUCO SUMO3 SUSD1 SV2C SWT1 SYNC SYNE3 SYNGR2 SYNPO SYT11 SYT13 SYT4 SYTL1 TAC1 TACR1 TAF1A TAGLN2 TASL TBC1D16 TBL1X TCEA1 TCEAL2 TCEAL3 TCF19 TDRD12 TDRD5 TECPR1 TENT5B TES TEX47 TFDP3 TFEC TGFB1I1 TGFB2 TGIF2LX THPO THRB THY1 TIFA TLE6 TM6SF1 TMBIM6 TMC6 TMC8 TMED10 TMED2 TMED5 TMEM200B TMEM212 TMEM252 TMEM258 TMEM47 TMEM50B TMEM59 TMEM61 TMPRSS11F TMPRSS6 TNFRSF11A TNFRSF12A TNFRSF18 TNFRSF19 TNFRSF4 TNFSF18 TNFSF4 TNIK TNIP2 TNNT3 TNRC6A TOX2 TP53BP2 TP53TG3D TP63 TPM3 TPP1 TRABD TRAM1 TRDN TREML2 TRIM11 TRIM17 TRIM46 TRIM71 TRIM9 TRNAU1AP TRPC1 TRPS1 TSEN15 TSTD1 TTC39A TTLL10 TUBA1A TUBA1B TUBB2B TUBB6 TUNAR TWIST1 UBE2I UBE2Q1 UBQLN2 UBR7 ULBP1 ULBP2 UNC13A UNC13C UNC5A UNC5B UNC79 UPP2 USP1 USP13 USP2 USP21 USP44 USP49 UVSSA VAPA VAV2 VEGFA VKORC1 VLDLR VMP1 VPREB3 VPS35L VPS37B VPS45 VSIG8 VSTM2L WARS1 WDR13 WDR25 WDR44 WEE1 WNT11 WNT16 WSB1 WSB2 WSCD2 WWOX XPOT YARS1 YBX3 YME1L1 ZBTB14 ZBTB32 ZBTB42 ZBTB8A ZC2HC1B ZC3H14 ZCCHC2 ZFAND3 ZFP36 ZFP36L1 ZFYVE21 ZKSCAN2 ZMYND11 ZNF365 ZNF418 ZNF460 ZNF469 ZNF532 ZNF536 ZNF570 ZNF672 ZNF853 ZP1 ZSWIM8

Column: JCMM-24-4171-s011.xlsx-Hoja1-Unnamed_1
Caption: with an FDR < 0.05, of which 909 exhibited an FC < −2 (Table **S7**)  Click here for additional data file
Genes (1098): AADACL2 AARS1 ABCB11 ABCB9 ABCG5 ABHD4 ACAN ACAT2 ACBD3 ACOT9 ACP6 ACTG2 ACTR10 ADAM23 ADAM32 ADAM9 ADAMTS1 ADAMTS12 ADARB1 ADCY8 ADD3 ADGRD1 ADIPOR1 ADM2 ADSS1 AFAP1L2 AGA AGMO AGO2 AGR2 AGT AHCTF1 AHCYL1 AHNAK AHNAK2 AIDA AK7 AKAP3 AKR1B15 AKT1 ALDH1L2 ALDH6A1 ALG14 ALPK2 AMZ1 ANGPTL4 ANKRD11 ANKRD29 ANKRD30A ANKRD30BL ANO4 ANP32E ANXA11 ANXA13 ANXA7 AP1S2 AP4B1 APLP2 APOLD1 ARAF ARAP2 ARF1 ARFGAP1 ARFGAP3 ARHGAP12 ARHGAP17 ARHGAP8 ARHGEF10L ARHGEF2 ARHGEF26 ARL1 ARL4C ARL6IP1 ARMCX3 ARMCX6 ARNT ARRDC2 ARX ASAP2 ASAP3 ASB2 ASNS ASZ1 ATF3 ATF5 ATG2B ATP23 ATP2A2 ATP6AP2 ATP6V1C2 ATP9A ATXN2L ATXN3L AVIL B2M B4GALT2 B4GALT6 BAG6 BAIAP3 BANK1 BATF2 BATF3 BCAT1 BEGAIN BEND4 BEX1 BEX3 BHLHE22 BHLHE40 BIRC7 BIVM BMERB1 BMP2 BMP2K BMP8B BNIP5 BOK BORCS5 BRF1 BRINP3 BTBD6 BUD23 C12orf57 C12orf75 C14orf132 C17orf107 C1orf198 C1orf21 C1orf56 C20orf144 C2orf78 C3orf80 C4A C4B C4orf46 CA5B CA8 CACNA1A CACNA1B CALCOCO1 CALHM4 CALM1 CAMK2N1 CAMK4 CAND2 CAPN5 CARNS1 CARS1 CAVIN3 CBLB CBLN2 CCDC167 CCDC198 CCDC40 CCL1 CCL7 CCN4 CCNA1 CCNK CCR7 CD109 CD22 CD40 CD55 CD58 CD59 CD63 CD79A CD8B CD99 CDC42BPA CDC42BPB CDC42SE1 CDH1 CDH22 CDHR1 CDK2AP1 CDK2AP2 CDKN1A CDKN1B CDYL CEBPB CEBPG CEL CELSR1 CELSR2 CEP170B CFAP45 CFAP54 CFH CFI CGRRF1 CHAF1B CHMP1B CHRAC1 CHRD CHRNE CHST7 CHST8 CKB CLCF1 CLCN6 CLCNKA CLCNKB CLDN3 CLIC1 CLPS CLSTN2 CMA1 CNDP1 CNIH4 CNN3 CNPPD1 CNST CNTNAP4 COBL COG7 COL12A1 COL13A1 COL14A1 COL19A1 COL1A2 COL22A1 COL24A1 COL6A2 COLGALT2 COMP COPA COPB1 CORO7 COX7B2 COXFA4L2 COXFA4L3 CPE CPXM1 CRABP1 CREB3L3 CREG2 CRELD2 CRIM1 CRIP2 CRTC2 CSMD3 CSN2 CST2 CT47B1 CTDP1 CTDSP2 CTNNAL1 CTSH CTSV CTXN1 CUTA CUX2 CXCR5 CYB561 CYREN CYS1 DAAM1 DAD1 DAPL1 DAZL DCAF4L2 DCAF8L1 DCHS2 DCLK2 DDIT3 DDIT4L DDOST DDRGK1 DDX24 DEFA6 DENND10 DENND2A DEPP1 DEPTOR DHDH DHX16 DIO1 DKK3 DLEC1 DLX3 DLX6 DNAI7 DNAJB11 DNAJC22 DNAJC28 DNAJC5G DOCK11 DORIP1 DPEP3 DPM3 DPPA4 DPYSL3 DRC2 DSP DUSP22 DUSP8 DUXA DYNC1LI2 DYNLT3 E2F2 ECD EDEM2 EDIL3 EEIG1 EFCC1 EFNA1 EFNB2 EGFL6 EHBP1L1 EHD1 EHD3 EIF1 EIF4E1B EIF4EBP2 EIF5 ELAVL2 ELF3 ELFN2 ELOVL6 EMILIN3 EMP1 EMP3 ENTPD2 ENTPD3 EPHA4 EPRS1 ERBB3 EREG ERLN ERO1B ERP29 ESYT1 ETV4 ETV7 EVX1 EXOC8 EXT1 EZR FADS1 FAM107B FAM120C FAM124A FAM135B FAM167A FAM227A FAM229A FAM81A FAT1 FBRSL1 FBXL7 FCRL2 FCRL3 FDPS FGF12 FGF21 FGF3 FGF5 FGF9 FGFR2 FKBP11 FKBP2 FKBP8 FLG FLII FLNA FLOT1 FLRT3 FMR1NB FNBP1L FOLH1 FOXI2 FOXJ3 FOXO6 FOXP4 FOXQ1 FOXR2 FSTL4 FTHL17 FUS FUT9 FZD1 G0S2 GABARAPL1 GADD45B GAK GALE GALNT3 GAREM1 GAS1 GATAD2B GBP2 GBP5 GCH1 GDF15 GFOD1 GFPT1 GFUS GGH GIPC2 GIPC3 GLA GLB1L3 GLG1 GLIS2 GLP1R GNAI3 GNB1 GNG5 GNPTG GOLGA3 GOLGA5 GOLM1 GON7 GORAB GPAT4 GPC1 GPC4 GPHRA GPR132 GPR137C GPR15 GPR183 GPR20 GPR50 GPR63 GPR78 GPRC5A GPT2 GREM2 GRIA1 GRIK5 GRK4 GRM3 GRM5 GSTA4 GTPBP2 GZMH H3-3A HABP4 HAP1 HAPLN1 HAX1 HDGF HEBP2 HECTD3 HECW1 HEG1 HELT HEPACAM2 HES5 HES6 HFE HGSNAT HID1 HIPK1 HKDC1 HLA-A HLA-B HLA-DQA2 HLA-DQB2 HMCN1 HNF1B HOXD13 HRK HS3ST3A1 HS3ST3B1 HSD11B1 HSD17B7 HSD17B8 HSPA13 HSPA1L HSPB1 HSPB6 HSPB7 HTRA3 IER2 IFI6 IGF2BP1 IGFBP7 IGFBPL1 IL10 IL17REL IL21R IL23A IL25 IL7 ILDR2 INAVA INF2 ING2 INHBE INPP5A INTS10 INTS3 IQCN IRAG2 IRF2BP2 IRS4 ITGB8 ITPK1 ITPKC JTB KANK2 KATNIP KCNB2 KCND3 KCNK1 KCNK17 KCNK7 KCNN3 KCNQ3 KCNT2 KCTD8 KHDRBS1 KHNYN KIAA0586 KIF13A KIF21A KIF21B KIR2DL3 KIRREL1 KLF2 KLF6 KLHDC2 KLHDC9 KLK15 KMT5A KREMEN2 KRT15 KRT17 KRT20 KRT5 KRT81 KRTAP5-1 LAIR2 LAMB3 LAMP2 LANCL3 LBH LCAT LCN12 LDLR LGALS1 LGALS3 LGALS8 LHPP LIFR LIN52 LIPG LMAN2 LMNA LMO3 LMO4 LPGAT1 LPIN2 LRCH2 LRIT2 LRP1B LRRC26 LRRC31 LRRC38 LRRC39 LRRTM1 LRRTM4 LTBR LUZP4 LY6H MAEL MAFB MAML3 MANF MAP1B MAP3K15 MAPK13 MAPT MARF1 MARK3 MATN1 MATN4 MBD2 MBLAC1 MCF2L MCM4 MCOLN3 MCUB MDC1 MED12 MEDAG METTL25B MFAP4 MGST3 MIA2 MIA3 MIDN MISP MKX MMP12 MMP13 MOAP1 MON1B MOV10L1 MROH5 MRPS28 MSL3 MSLN MSTO1 MT1H MTHFR MTMR11 MTRF1L MTX1 MUC21 MYBL1 MYBPC2 MYCN MYH11 MYL1 MYL12A MYL12B MYO10 MYO15B MYO1E MYO3B MYOM1 MYRF NAB2 NAGK NANOS1 NAP1L3 NAPG NAXE NBPF20 NCAM2 NCSTN NDRG2 NECTIN1 NEFM NEGR1 NENF NES NFKBID NHERF2 NHSL1 NKAIN4 NKX3-1 NLGN2 NLRC5 NLRP5 NLRP6 NMRK2 NODAL NOL4L NPDC1 NPIPB11 NPIPB6 NPTX1 NPTXR NPW NR0B1 NRIP1 NRL NRXN3 NTAN1 NTN1 NTNG1 NUCB2 NUCKS1 NUMB NUPR2 NXPH4 ODAD3 OLFML2A OMP OPALIN OR2C3 OR2T10 OR5T1 OSTC OTUD7B OTX1 OXCT2 P2RX1 P2RX2 P2RY1 P2RY14 PABPC5 PACS2 PAGE2 PAGE2B PAGR1 PAK3 PALM3 PAN2 PANX2 PAPOLA PAQR4 PAQR8 PARM1 PARN PASD1 PBX2 PBX4 PCDH10 PCDH20 PCDH7 PCDHA10 PCDHGA3 PCK2 PCM1 PDGFA PDGFB PDGFRA PDHA2 PDIA3 PDIA6 PDK4 PEA15 PEG10 PERP PFKP PFN4 PGLYRP2 PGM5 PHACTR4 PHF19 PHF21B PHF8 PHGDH PHLDA1 PHLDA2 PHTF1 PIEZO2 PIGK PIM3 PINK1 PIP4P1 PITPNC1 PKDCC PKIA PKP2 PLAAT2 PLAGL1 PLCD3 PLCXD3 PLD4 PLEC PLEKHH2 PLP2 PLS3 PNCK PNLDC1 PNMA1 PNMA5 PNMA8A PNP PNPLA8 POGLUT2 POU5F1 PPFIA2 PPIL4 PPM1J PPM1L PPP1R26 PPP1R3F PPP2R5A PPP4R3A PRDM15 PRDM8 PRDX4 PRICKLE4 PRL PRR15L PRR16 PRR5 PRR5-ARHGAP8 PRRT2 PRSS16 PRSS38 PRSS50 PSMC1 PTGDR2 PTGER3 PTPN22 PTPN3 PXT1 PYROXD2 RAB33A RABAC1 RAI2 RAP1A RARA RASEF RASL11B RASSF3 RBBP7 RBM24 RBMY1F RBP1 RCC2 RERG RGS20 RHBG RHOC RIMS3 RING1 RMC1 RNASET2 RNF125 RNF187 RNPEP RPN1 RPN2 RPS6KA3 RRAD RRAS2 RUNX1T1 RUSF1 RYR2 S100A10 S100A5 S100A6 S100A7A SALL4 SAP130 SARAF SASS6 SCFD1 SCN4A SCUBE2 SDC2 SDC4 SDF2L1 SDR16C5 SDR42E2 SDS SEC11C SEC22B SEC31A SEC61G SEC63 SELL SEMA3C SEMA6D SERPINB9 SERPINE1 SETD3 SF3B4 SFN SFRP2 SFXN5 SGCE SGK1 SGK3 SH3RF2 SH3TC1 SHC3 SHISA8 SHMT2 SHOX2 SIGLEC6 SIVA1 SKI SLC16A10 SLC16A11 SLC22A17 SLC22A31 SLC25A29 SLC25A31 SLC25A42 SLC26A11 SLC27A3 SLC2A13 SLC35B1 SLC35F1 SLC3A2 SLC45A4 SLC5A8 SLC60A1 SLC6A1 SLC6A15 SLC6A9 SLC7A14 SLC7A5 SLC9A2 SLC9A7 SLCO2A1 SLIT3 SLITRK4 SMAD3 SMAP1 SMYD2 SNAP47 SNTB1 SNX9 SOCS3 SOD3 SOWAHA SOX2 SOX8 SOX9 SPAG9 SPHK1 SPIB SPINK2 SPN SPON1 SPP1 SPPL2A SPRED2 SPRR2A SPRR2D SPRY1 SRP54 SRRM2 SSBP3 SSR1 SSR4 ST3GAL1 ST8SIA2 ST8SIA5 STEAP1 STEAP2 STK40 STMN2 STRA8 STRIP1 STS STXBP5 SUCO SUMO3 SUSD1 SV2C SWT1 SYNC SYNE3 SYNGR2 SYNPO SYT11 SYT13 SYT4 SYTL1 TAC1 TACR1 TAF1A TAGLN2 TASL TBC1D16 TBCE TBL1X TCEA1 TCEAL2 TCEAL3 TCEAL6 TCF19 TDRD12 TDRD5 TECPR1 TENT5B TES TEX47 TFDP3 TFEC TGFB1I1 TGFB2 TGIF2LX THPO THRB THY1 TIFA TLE6 TM6SF1 TMBIM6 TMC6 TMC8 TMED10 TMED2 TMED5 TMEM200B TMEM212 TMEM252 TMEM258 TMEM47 TMEM50B TMEM59 TMEM61 TMPRSS11F TMPRSS6 TNFRSF11A TNFRSF12A TNFRSF18 TNFRSF19 TNFRSF4 TNFSF18 TNFSF4 TNIK TNIP2 TNNT3 TNRC6A TOX2 TP53BP2 TP53TG3D TP63 TPM3 TPP1 TRABD TRAM1 TRDN TREML2 TRIM11 TRIM17 TRIM46 TRIM71 TRIM9 TRNAU1AP TRPC1 TRPS1 TSEN15 TSTD1 TTC39A TTLL10 TUBA1A TUBA1B TUBB2B TUBB6 TUNAR TWIST1 UBE2I UBE2Q1 UBQLN2 UBR7 ULBP1 ULBP2 UNC13A UNC13C UNC5A UNC5B UNC79 UPP2 USP1 USP13 USP2 USP21 USP44 USP49 UVSSA VAPA VAV2 VEGFA VKORC1 VLDLR VMP1 VPREB3 VPS35L VPS37B VPS45 VSIG8 VSTM2L WARS1 WDR13 WDR25 WDR44 WEE1 WNT11 WNT16 WSB1 WSB2 WSCD2 WWOX XPOT YARS1 YBX3 YME1L1 ZBTB14 ZBTB32 ZBTB42 ZBTB8A ZC2HC1B ZC3H14 ZCCHC2 ZFAND3 ZFP36 ZFP36L1 ZFYVE21 ZKSCAN2 ZMYND11 ZNF365 ZNF418 ZNF460 ZNF469 ZNF532 ZNF536 ZNF570 ZNF672 ZNF853 ZP1 ZSWIM8

Column: JCMM-24-4171-s008.xlsx-Hoja1-Gene_Symbol
Caption: 12 genes were overexpressed 1.2‐fold in all FAM46C KO cells compared with controls (Table **S4**)  Click here for additional data file
Genes (12): BCL6 CENATAC DCLRE1C EIF4E3 IKBKG PAGE5 PROK2 RNF138 TRA2A ZNF10 ZNF148 ZNF549

Column: JCMM-24-4171-s006.docx-0-Gene_Symbol
Caption: (three FAM46C KO cells compared with three controls) using a FC < −1.5 (Table **S2**)  Click here for additional data file
Genes (9): C1orf21 CD55 CKAP4 GPX7 HACD1 LRPAP1 MAGED1 PCOLCE2 RHOBTB1

Column: JCMM-24-4171-s010.xlsx-Hoja1-Unnamed_3
Caption: the B lymphocyte developmental signature32 using the GSEA platform33, 34 (MSigDB M1487 geneset, Table **S6**)  Click here for additional data file
Genes (50): ARMCX3 BET1 BHLHA15 BPGM CCDC47 CD28 CHRNB4 CRELD2 CTSB DDOST DERL1 DNAJB9 EBP FILIP1 GMPPB GPHRB GPR160 HDLBP HSPA13 HTATIP2 LMAN1 M6PR MAGT1 MANF MGAT2 NBAS NTAQ1 OSTC PGAM2 PRRC1 QPCTL RPN1 RRBP1 SCFD2 SEC11C SGPP2 SLC30A7 SLC44A1 SPCS1 SPCS3 SSR2 STT3A SURF4 TENT5C TESC TMED2 TMEM248 TMEM39A TRAM2 UBXN4

Column: JCMM-24-4171-s009.docx-0-Gene_Symbol
Caption: were up‐regulated 1.5‐fold: EIF4E3, SKAP2, CCDC84, PAGE5, PROK2, SORBS2, MALAT1, PLSCR1 and TRA2 (Table **S5**)  Click here for additional data file
Genes (8): CENATAC EIF4E3 PAGE5 PLSCR1 PROK2 SKAP2 SORBS2 TRA2A

Column: JCMM-24-4171-s012.xlsx-Hoja1-Gene_Symbol; JCMM-24-4171-s012.xlsx-Hoja1-Gene
Caption: < −2 (Table S7). The enrichment analysis using WebGestalt identified 13 functional categories (Table **S8**)  Click here for additional data file
Genes (11): AGA BUD23 C1orf21 CD55 DDOST EDEM2 HSPA13 PDIA6 SSR4 TMED10 VKORC1

Column: JCMM-24-4171-s007.xlsx-Hoja1-Gene_Symbol
Caption: S2, and 80 probe sets corresponding to 54 genes decreased their expression 1.2‐fold (Table **S3**)  Click here for additional data file
Genes (52): AGA BUD23 C1orf21 CANX CD44 CD55 CDK18 CGN CKAP4 CPD CTSA DDOST DUSP4 EDEM2 ERGIC3 ERP44 FKBP7 FUNDC2 GAA GPX7 GRAMD1A GRN HACD1 HIP1 HSPA13 IFI30 IFNAR2 ITFG1 KDELR3 LHX8 LMAN1 LRPAP1 LY6E MAGED1 MYDGF NMB PCOLCE2 PDIA5 PDIA6 PIGT PODXL2 PTPRJ RHOBTB1 RPN1 SSR4 ST14 TCTN3 TMED10 TMEM101 TXNDC12 VKORC1 YIPF2
